Gene lists read by software from the paper's tables and supplementary files (Rummagene). Names were converted to human gene symbols, whatever the organism studied; row order is not kept.

Genes (417): IMMT XYLT2 SOWAHC FOXD2 MT2A PDIA5 LRCH4 MINPP1 IGFLR1 UBL5 GPN2 ATP6V1F UQCC1 COMMD5 ZGPAT CPEB3 CD209 FBN2 VAV3 PCNT MTOR PGS1 PRR16 TOGARAM2 CDK11B C2 NECAP2 MAP4K4 TRIM26 TAPBP NFATC1 SDHAF1 INO80 LSM2 INTS1 ZNF609 ZMYND15 COA3 TTYH3 NUCB1 ANKRD9 RAB2B AGRP C2CD2 TUBGCP6 RBP7 SRBD1 CETP ACACB ZNF142 FCGR2B RAB11FIP3 PILRA MRPL21 SELENOT CMTM7 STK24 MIX23 NET1 CCDC6 CASZ1 SETD1A MDC1 PHPT1 ZNF649 MYH9 SMARCA4 RNF144B LIPT1 ABHD14A TST PLCB2 ERICH1 TYK2 DNMT1 TNFRSF14 MRPL41 FLYWCH2 TIMM9 GMEB2 FYCO1 USP36 AP1S1 PLXNB2 TNS3 GALM RUSC1 JADE2 MT1A ADAMDEC1 TRANK1 RAB40C MIF PPTC7 PUS3 CD79A POLR2L ZDHHC7 PRELID1 IRF1 GPER1 RABAC1 CLDN15 ZNF532 SBNO2 CHCHD5 PPIE DSC2 SCARB2 NDUFS5 NID1 POMC GSS MRPS10 MED16 CSF1R TMEM217 SOX15 TRIP11 MRPL18 RPL9 AKAP13 ATG2A UQCRB TMEM203 DLEU7 PHACTR4 KIF23 WDR25 TAP2 DENND3 DCTPP1 CIAPIN1 CSNK1D ZNF586 CLEC4A ARID5B CANX CD300LF CYB5R3 FBRS ARID1A EPB41L3 SELENON APRT SLC12A9 MRPL51 ZFP36L1 ZNHIT1 GNL2 GAK PPIL1 IFFO1 KIF1B DFFA ATP5ME SUCLG2 ST14 PRF1 ADGRE3 VPS37C NRP1 LDLR NME1 HLA-DMA PFKFB3 GTF2H3 ARHGAP27 DUSP18 ZFYVE26 GTF2H5 TMEM141 DHX16 VDAC3 PARP3 CPD CD48 PATL1 MS4A14 PTPN1 RPS15A GSK3B CLIP1 DBNDD2 IL10RA SNAPC4 HK1 POLR1H FUCA1 INTS3 MRM3 HGS PRR14 GSTP1 TRMT1 DCTN6 NBPF3 LEPROTL1 PCBP1 MRPL36 BAZ1A ECH1 TMEM205 KCTD13 ABCF1 ARHGEF1 CAMSAP1 DGCR6L ARFGAP3 THBS1 HNRNPR CTNNA1 ARID3A CSNK1E CLK2 PAPSS2 PRRC2A CXCL16 RASL10A PILRB GTF2A2 CRIPT HNRNPUL1 RPL27 STARD10 NEU1 NCOA6 SRGAP2 VAMP5 ZNF544 YJU2B SSH2 RPS15 DSTN MT1G TES C1RL CHFR ERH CDK11A PLEC PARP10 TNFRSF1B MEGF9 ANKHD1 ACYP2 MAD2L2 PGAP6 LILRB3 MAP4K2 NFATC2IP CCDC24 PRKCD LRRFIP2 NEFH FES SVBP ARAP2 ATM PLSCR3 ZNF518B USP4 FCGR2A TAGLN GABBR1 TSPAN3 RPAIN GNB1 LRRK2 G6PC3 PDK4 NAA60 LST1 PI4KB ATXN7L3 MACF1 SLC6A12 SEC16A SERTAD2 DDX5 SPIRE1 PRR13 NLRC5 FKBP5 PDLIM1 MT1F ZNF319 GPN1 CAPZA1 NACC2 CNOT3 MRPL20 TUBA4A SH2B3 BRD3 RPL8 CEBPD APBB3 PPP1R12C TRIP6 PFKP SLC9A1 CIDEB ITGAM D2HGDH PTBP1 MUTYH PRKCA FAHD1 LASP1 SIVA1 SNX17 MPZL2 CLCN6 KLF4 CDK5RAP3 COPS3 ZNF264 GPR35 LY86 PSRC1 SLC39A3 RFX1 CAST BCL2 REXO1 NUFIP2 CAB39 RAB31 LGALS1 SCYL1 FIS1 CKAP5 NAA38 TRIM27 NUP88 VAMP4 POLR2A NDUFB2 DNAH1 BTN3A2 DYSF IL2RB ANAPC11 SSNA1 FAM53B LRRK1 MCM7 RNF138 RNF149 HELZ2 IGF2BP2 YIF1B BTN2A1 TMEM101 ABR C2CD2L MIDN SYT11 RPS18 CAPG RERE AIMP2 CCDC88B RAB34 NDUFB7 CYTH1 ABCA7 SCO2 THYN1 PTPRJ PLEKHA1 SUGP2 SH3TC1 MIB2 SRRT TNFSF13 MED8 FNBP4 EBPL SRSF5 NRBP2 SGSM2 SHMT2 P2RY2 NETO2 DGKQ GRK2 CCR7 GDPD5 PPP1CA IFITM2 MTMR11 FGR MRPL34 DOCK10 NDUFA6 ATXN2 CDK5RAP2 HLA-DPA1 RSRC2 CLDN23 HINFP GOLT1B CLEC12A GAS7 ZNF816 ITPRIPL2 SIRT5 PANX2 TMEM175 EIF1 DLG4 MRPL30 DAZAP1 COMT PLAAT4
Column: 12864_2015_1522_MOESM2_ESM.xlsx-Table_S10-Unnamed_12

Paper: PMC4417516
